Paper: PMC11844280
Gene lists read by software from the paper's tables and supplementary files (Rummagene). Names were converted to human gene symbols, whatever the organism studied; row order is not kept.

Column: ijbsv21p1436s1.pdf-0-CYP24A1
Genes (35): AP2B1, ATP1B3, BASP1, BLTP2, CASC3, CASP10, CPNE3, DDX17, EDEM2, EIF4B, EIF4G1, GANAB, GNAS, GRN, GSR, HDLBP, HMGB3, IARS2, MAP1LC3B, NCAPD2, NDRG3, NTN4, NUCKS1, PABPC1, PLD3, PLOD1, SEC61G, SEMA3C, SFPQ, TFPI, TIMP2, TM9SF4, TPM3, VMP1, WWTR1
